Paper: PMC6531784
Source: Rummagene, which extracts columns of genes from supplementary tables. Genes are given as human symbols even where the study used another organism, and not in the table's order.

Column: mmc1.csv--Gene
Caption: Multimedia component 1
Genes (133): A1BG ADIPOQ AGPAT2 AKT1 AKT2 AKT3 AMPD2 ANK1 BCL2 BLTP3A BSCL2 CAV1 CAVIN1 CBX3 CCDC92 CCND2 CCNE2 CCT2 CCT3 CCT4 CCT5 CCT6A CCT7 CCT8 CDK2AP1 CEBPA CEBPB CERT1 CIDEA CIDEC CMIP DDX21 DNAH10 DNLZ DPY19L4 EHBP1 ELOVL6 EXOC6 FAH FAM13A FASN FERRY3 FES FOSB FOXO1 GLDN GNAI3 GPBAR1 H2AC25 HHEX IDE IGF1 IGF2 IGF2BP2 INSR INTS8 IQCN IRS1 IRS2 IRX3 ITPR2 JUND KAT8 KIF11 KLF14 LEP LIPE LMNA LYPLAL1 MAP3K1 MLXIPL NDUFAF6 NRBP1 NTAN1 PCBP3 PCK1 PCOLCE2 PDE2A PEPD PIK3C2A PIK3C2B PIK3C3 PIK3CA PIK3CB PIK3CD PIK3R1 PIK3R2 PIK3R3 PIK3R4 PIK3R6 PLEKHA1 PLEKHF2 PLIN1 PNPLA2 POC5 POM121C PPARG PPARGC1A PPIF PRDM16 PTEN RBMS1 RBP4 RCCD1 RHOU SDHAF4 SETD9 SLC2A4 SLC7A10 SNRPC SNX10 SPRY2 SRGN SRR SSPN SYN2 TCP1 TGFBR3 THADA TIGAR TMEM18 TNFAIP8 TOM1 TP53INP1 TSPAN15 UCP1 UQCC1 USP37 VARS2 VEGFA ZCCHC24 ZMIZ1 ZNF664
